Source: Rummagene, which extracts columns of genes from supplementary tables. Genes are given as human symbols even where the study used another organism, and not in the table's order.

Genes (23): ADA2, ADAR, AP1S3, ARPC1B, CARD14, CDC42, IFIH1, IL10, IL10RA, IL10RB, IL1RN, IL36RN, LACC1, LPIN2, MEFV, MVK, NCSTN, NLRC4, NLRP1, NLRP12, NLRP3, NOD2, OTULIN
Column: 10875_2025_1922_MOESM1_ESM.docx-9-Gene

Genes (23): PLCG2, POMP, PSMA3, PSMB4, PSMB8, PSMB9, PSMG2, PSTPIP1, RBCK1, RELA, RIPK1, RNASEH2A, RNASEH2B, RNASEH2C, RNF31, SAMHD1, STING1, TNFAIP3, TNFRSF11A, TNFRSF1A, TREX1, TRNT1, WDR1
Column: 10875_2025_1922_MOESM1_ESM.docx-9-Gene_1

Paper: PMC12484329
